Gene lists read by software from the paper's tables and supplementary files (Rummagene). Names were converted to human gene symbols, whatever the organism studied; row order is not kept.

Genes (8): MAP3K20, FANCA, CYP3A4, PON2, CYP1B1, PON3, CYP4F12, AK7
Column: v1.xml-Table_4-Genec

Genes (9): VDR, CYP4F12, LEPR, RXRA, SYNE2, MTHFR, SHBG, LRP5, PON1
Column: v1.xml-Table_5-Unnamed_1

Paper: PMC3647022
